Paper: PMC11474399
Source: Rummagene, which extracts columns of genes from supplementary tables. Genes are given as human symbols even where the study used another organism, and not in the table's order.

Column: JHA2-5-1021.nxml-TABLE_1-Gene
Genes (21): AEBP2, ZRSR2, KRAS, TET2, JAK2, CSNK1A1, SH2B3, SF3B1, DNMT3A, BCOR, CEBPA, PTPN11, SETBP1, IDH2, TP53, ASXL1, SRSF2, NRAS, STAG2, RUNX1, CBL

Column: JHA2-5-1021-s001.docx-0-Gene
Genes (15): TP53, SH2B3, CSNK1A1, BCOR, IDH2, DNMT3A, RUNX1, SF3B1, ASXL1, SETBP1, ZRSR2, CEBPA, NRAS, CBL, TET2
